Paper: PMC7131892 (part 145 of 222)
Gene lists read by software from the paper's tables and supplementary files (Rummagene). Names were converted to human gene symbols, whatever the organism studied; row order is not kept.

Column: NIHMS1554664-supplement-Sup_DataSet_4.xlsx-GO_PD_AB-Unnamed_360
Genes (5): ABCA1, CXCL17, FANK1, RUVBL1, UGT1A7

Column: NIHMS1554664-supplement-Sup_DataSet_4.xlsx-GO_PD_AB-Unnamed_361
Genes (5): CARD16, GAPVD1, HMGB1, NAIP, SWI5

Column: NIHMS1554664-supplement-Sup_DataSet_4.xlsx-GO_PD_AB-Unnamed_362
Genes (5): PPIA, PTTG2, RET, SMCR8, TRIM13

Column: NIHMS1554664-supplement-Sup_DataSet_4.xlsx-GO_PD_AB-Unnamed_363
Genes (5): ARHGEF40, CHUK, HIC1, PRTN3, SERPINE3

Column: NIHMS1554664-supplement-Sup_DataSet_4.xlsx-GO_PD_AB-Unnamed_364
Genes (5): HPS6, MMP1, PHB2, PINX1, UBE2U

Column: NIHMS1554664-supplement-Sup_DataSet_4.xlsx-GO_PD_AB-Unnamed_366
Genes (5): CARD18, CD47, DENND2B, JUN, NFAM1

Column: NIHMS1554664-supplement-Sup_DataSet_4.xlsx-GO_MS_FB-intersection
Genes (210): AASS, ABCA7, ABCB11, ABCB4, ABCC8, ACSM3, ADCY10, ADRB1, AKR1C2, AKR7A2, ANK1, ANKIB1, AOC1, AQR, ATG5, ATP1A2, BAD, BAZ1B, BRCA1, CACNA1G, CALCR, CAMK1G, CAMKK1, CASR, CCR2, CD38, CDC14A, CDC27, CDC42, CDH1, CDKL3, CETP, CFH, CFLAR, CFTR, CLEC16A, CLEC2D, COX10, CP, CPB2, CPEB4, CREBBP, CRH, CRLF1, CRY1, CUL3, CUL7, CX3CL1, CYP24A1, CYP26B1, CYP46A1, CYP51A1, CYTH3, DAZL, DCAF11, DDX1, DDX11, DKK3, DVL2, DYNLL1, DYRK4, EIF2AK2, EIF2B3, ELAC2, ENPP4, ENTPD2, ERCC1, EVC, EZR, FAR2, FGF10, FGFR2, FGR, FKBP4, FYN, GAB2, GABARAPL2, GATA3, GCLC, GGT5, GIPR, GLT8D1, GOPC, GOSR2, GPC1, GPRC5A, HDAC4, HDAC7, HS3ST2, HSP90AA1, HSP90AB1, HSPA5, HSPB6, HYAL2, IBTK, IFNG, IGF1, IL12RB1, IL20RA, IL2RA, IL7, ITGA3, ITGA6, ITGAL, JAZF1, KDM1A, KDM5A, KDM7A, LAP3, LASP1, LIG3, LRP2, LTF, M6PR, MACROH2A2, MAD1L1, MAPK1, MAPK3, MAPK8IP2, MARK4, MATK, MAVS, MCOLN1, MED24, MEOX1, MPO, MRC2, MRPL3, MT3, MTMR7, MVP, MYNN, MYO9A, MYOC, NCAPD2, NCKAP1, NDUFAB1, NFYA, NIPAL3, NR1H3, NR1H4, NSMAF, NSUN2, NUP133, OR5C1, P2RX1, PAF1, PAFAH1B1, PARP11, PAX6, PCK2, PDE8A, PDK2, PERP, PGLYRP1, PIAS1, PICALM, PIK3C2A, PITPNM2, POFUT1, POLR1A, POLR2J, PON1, PPP5C, PRKAR2B, PRKCZ, PRM2, PSMC4, PTGER3, PTK2B, PVR, RAB27B, RAD52, RALA, RBM5, RDH8, REXO5, RNF4, RPS6KA2, SCYL3, SEC62, SEMA3A, SEMA3F, SH2D2A, SLC25A13, SLC7A2, SLC7A9, SLCO1A2, SMG6, SNAP23, SNCAIP, SNRPA, SP100, SPAG1, ST3GAL6, ST6GAL1, TAC1, TCF7, TCP1, TGFBR3, TNFRSF17, TNFRSF1A, UBAC2, UPF1, USH1C, VCL, VPS41, VPS50, YBX2, ZRANB1

Column: NIHMS1554664-supplement-Sup_DataSet_4.xlsx-GO_MS_FB-Unnamed_10
Genes (255): ABCA7, ABCB5, ABCC2, ABCC8, ACD, ACP3, ADCY2, ADIPOR2, AGK, AKAP11, AKAP8L, AKR1B1, ALDH3A2, ALOX5, ALS2, ANKIB1, AP1M1, AP2S1, APOB, ARFGEF1, ARHGAP31, ARHGAP33, ART5, ATP1A2, AVP, BAIAP2L1, BAX, BMPR1A, BRCA1, CABYR, CALCR, CAMK1G, CAV1, CCL22, CCNT2, CCT7, CD38, CD44, CD86, CDC14A, CDC27, CDC42, CDH1, CDH10, CDIPT, CDK5RAP3, CDKL3, CEACAM1, CEP76, CISH, CORO1A, COX10, COX15, CP, CPA3, CPEB4, CREBBP, CREM, CRH, CROT, CSF3R, CTNNA1, CTNS, CX3CL1, CXCR4, CYBA, CYP26B1, CYP46A1, DNAH8, DNM2, DNMT1, DPEP1, DSG2, DTNBP1, DYRK4, EHD3, EIF2AK2, ELOA, ELOVL5, EPHA3, EPN1, ERBB3, ERCC1, EZR, FAP, FARP2, FAS, FBXL3, FGF10, FGF21, FGF9, FKBP4, FLT1, FTL, FUT9, FXR1, FYN, GALC, GALNT8, GAR1, GFI1, GGCT, GNB1, GOLGA3, GOLGA5, GOSR2, GRB10, GRHL2, GRIN3B, GSTP1, GUCY2C, HDAC4, HDAC7, HECW1, HELLS, HOOK2, HOXA11, HSD17B2, HSP90AA1, HSP90AB1, ICA1, IFIT3, IFNA6, IGF1, IL12RB1, IL1R1, IL20RA, IL2RA, IL4R, IL6, ITGA3, ITGAL, JAG1, KCNK2, KCNQ1, KDM1A, KDM5A, KLF4, KLHL22, LAG3, LASP1, LCP2, LYZ, M6PR, MACROH2A2, MADD, MAP2K3, MAPK1, MAPK3, MAPKAPK3, MAVS, MED24, METTL1, MPO, MRE11, MSH2, MVP, MYO9A, MYOC, NAPA, NCOA1, NDST4, NDUFAB1, NECTIN2, NEDD4, NEDD4L, NOP58, NPC1L1, NR1H4, NRXN3, NSF, NUDCD3, NUP133, OR5F1, OS9, OSBPL5, P2RY1, PAF1, PAFAH1B1, PAICS, PAX6, PDE4A, PDK4, PERP, PHF20, PHGDH, PI4K2B, PIH1D1, PKN2, PLEKHO1, PLTP, PNPO, POFUT1, POLQ, POLR2B, PON1, PPP2R5B, PRDM6, PRKCZ, PRM1, PSMC4, PTBP1, PTPRC, PYGM, RC3H2, REV3L, RFC1, RHOA, ROCK1, RPL5, SAR1A, SARS1, SCARB1, SCARF1, SEMA3F, SLC11A1, SLC2A3, SLC7A8, SLCO4A1, SMARCA4, SMPD3, SNAI2, SNAP23, SNRNP40, SOCS2, SOX8, SPAST, SREBF1, ST6GAL1, STXBP2, SYNE2, SYT1, TGFBR3, TH, TIGAR, TNFRSF12A, TNFRSF1A, TNFSF8, TRAPPC6A, TRPA1, TRPC4AP, UBE2K, UGGT2, UQCRC1, USH2A, UTP18, VAMP3, VCL, VMP1, VPS41, VRK2, WNK1, XPNPEP1, XYLT2, ZRANB3

Column: NIHMS1554664-supplement-Sup_DataSet_4.xlsx-GO_MS_FB-Unnamed_11
Genes (296): ABCB11, ABCB4, ACKR3, ACSM3, ADAMTS2, ADCY2, AGAP2, AGK, AIMP2, AKR1B1, AKR1C2, AKR1C3, ALS2, ANK1, AP2B1, AP3D1, AP4S1, AP5M1, APOA5, ARFRP1, ASPM, ATG5, ATP1A2, ATP2C1, ATP9A, BAD, BAIAP2L1, BCL10, BMP4, BRCA1, C1QTNF3, CACNA1S, CAMK1G, CAMK2B, CASR, CCDC40, CCDC88C, CCL7, CCL8, CCNT1, CD209, CD226, CD37, CD38, CD74, CD80, CD81, CD84, CDC42, CDH1, CDK5RAP3, CEP68, CHDH, CHERP, CHRD, CISH, CLK1, CNGB1, COBL, COG4, COPZ2, COQ9, CORO1A, CPB2, CPS1, CREBBP, CRY1, CTNNA1, CUL1, CX3CL1, CXXC1, CYB561, CYBA, CYP27B1, DAO, DCAF4, DDX11, DHX8, DLD, DNAH8, DNAJC11, DNMT1, DRD4, DSG2, EGFL7, EPB41L5, ERBB3, ERCC1, EZH2, EZR, FARP2, FBLN1, FECH, FGF6, FGF9, FGFR1, FGFR2, FLT1, FOXF1, FUT2, FUT8, FYN, GALNT5, GATA3, GDE1, GLI2, GOLGA3, GPC1, GPR18, GPRC5A, HACL1, HAUS2, HDAC3, HDAC9, HEXB, HS2ST1, HSD17B14, HSP90AA1, HSP90AB1, HSPA5, HYDIN, IFIT2, IFNA8, IFT88, IGF1, IL12RB2, IL4R, IL6, IL7, IPO5, IRAK3, ITGA2B, ITGA3, JPH4, KARS1, KAT8, KCNG1, KCNH2, KCNQ1, KDM2B, KDM4A, KDM7A, KITLG, KLF4, LIG3, LIMCH1, LNPEP, LRP1, LTBR, LTK, MADD, MAPK1, MAPK3, MAPK9, MARK2, MARK4, MCUB, MDH1, MED24, MEN1, MEOX1, MKS1, MMP20, MRE11, MRPL24, MVP, MYCBP2, MYLIP, MYLK2, MYO15A, NAPB, NDST2, NFKB1, NFKBIA, NOS2, NR1H2, NR1H3, NR1H4, NRP1, NSUN2, OAS1, OR8K1, OSBPL7, OXT, P2RY6, PAFAH1B1, PARP14, PCSK5, PDE4A, PDE4C, PGLYRP1, PIH1D1, PIK3CB, PKD2, PKIA, PLAU, PNPLA3, POLA2, POLD1, POLQ, POLR2J, POLR3B, PPM1F, PPT1, PRKAA1, PRKACA, PRKAR1A, PRKCZ, PRM3, PTGES3, PTK2B, PTPN3, RAB38, RALA, RARA, RB1CC1, RDH8, RDX, RGS1, RHOA, RIGI, RNF126, RNF14, ROCK1, ROGDI, RPS6KB1, RSF1, RTRAF, RUFY3, RUNX3, SCARB1, SCARF1, SCIN, SCT, SDC4, SEMA3A, SERPINE1, SFRP1, SIGLEC8, SLAMF1, SLC11A1, SLC25A13, SLC25A3, SLC32A1, SLC4A7, SLC5A1, SLC75A1, SLC7A8, SLCO1A2, SLCO1B3, SMAD7, SNRNP70, SNX5, SOCS2, SOX8, SPACA1, SQSTM1, ST3GAL5, ST3GAL6, ST6GAL1, STUB1, SYNE2, SYT10, TAC1, TAL1, TCF7, TEAD2, TF, TFF1, TFRC, TGFB1, TIE1, TIGAR, TIMP3, TMED2, TNFRSF1A, TNFSF14, TP53BP1, TPR, TRHDE, TRIM37, TXK, USH1C, VEZT, VMP1, VPS41, WDR59, WNK1, WRAP53, XBP1, XRN1, ZBTB32, ZC3H3, ZMYND11, ZMYND8, ZZZ3

Column: NIHMS1554664-supplement-Sup_DataSet_4.xlsx-GO_MS_FB-Unnamed_12
Genes (295): ABCA7, ABCB4, ABCC8, ACACB, ACSL1, ADCY3, ADGRL1, ADIPOR2, ADRA1B, AGA, AGAP2, AHNAK, AKR1B10, AKR1C2, ALAS1, ALDH3A1, ANLN, AP2B1, AP3D1, ATP11B, ATP1A2, ATP2B1, ATP2C2, ATP6V0A1, ATP6V0D1, AVP, AXL, AZIN2, B4GALT7, BCAR1, BCL10, BRCA1, C1QTNF3, CAMK1G, CAMK2B, CASP8, CASR, CC2D2A, CCL1, CCL8, CD38, CD44, CD46, CD79B, CD86, CDH1, CDH3, CDK4, CEACAM1, CELF1, CFAP251, CFLAR, CHDH, CISH, CLEC4A, CNOT12, COQ5, CORO1C, COX15, CPB2, CPN1, CSK, CTNS, CUL4A, CX3CL1, CXCR4, CYB561, CYFIP2, CYP24A1, CYP27B1, DAZL, DNAH3, DOC2A, DPYSL3, DSG2, DTNBP1, EIF2B1, ERBB3, ERCC1, ESR1, EXOC8, EXTL3, EZR, F2RL3, FBXL3, FBXO5, FGF23, FGFR1, FGFR2, FGFR3, FLT1, FMO3, FOXC1, FOXC2, FOXF1, FOXO1, FSCN1, FUT7, GABRR2, GAL3ST1, GALNT2, GATA3, GCFC2, GCLM, GNB1, GPC1, GSK3B, GTSE1, HDAC4, HDAC7, HERPUD1, HMGCS1, HOOK1, HS3ST3A1, HSD3B7, HSF2, HSP90AA1, HSP90AB1, HYAL2, IBTK, IFI16, IFNAR1, IFNGR2, IGF1, IL12A, IL12RB1, IL12RB2, IL1R1, IL23A, IL2RA, IL4, IL6, ILDR1, INSRR, IRAG1, ITCH, ITGA2B, ITGA3, ITGAL, ITGB1, ITPR2, JADE2, JMJD6, KAT2A, KAT5, KCNJ2, KCNQ1, KDM3A, KIF11, KLB, KLF2, LGMN, LIF, LMAN1, LOX, LRP1, LRP2, LTF, LYZL1, MAPK1, MAPK3, MARK2, MCM10, MCOLN1, ME1, MED24, MEN1, METTL1, MLXIPL, MMP2, MNAT1, MRI1, MRPL9, MT3, MYLIP, MYOC, NAPB, NCF4, NEDD4L, NFATC3, NGF, NOS2, NOTCH2, NR1H2, NR1H3, NR2C1, OR5M9, P2RX1, P2RY14, PAFAH1B1, PALS1, PARP15, PAX6, PCM1, PDE2A, PIAS1, PIH1D1, PIK3CB, PITPNM1, PKP2, POFUT1, POLA2, PPIE, PPP5C, PPT1, PRDM1, PRKCZ, PRPF31, PTGES3, PTPN18, PTPRC, PVR, PYCARD, PYGM, RAB38, RAB3GAP1, RAD51, RALA, RAPGEF3, RARA, REST, RFC1, RGS1, RNASET2, RNF126, RNF14, RPL5, SCARF1, SCIN, SEC23A, SEC63, SEMA3A, SFRP1, SHQ1, SLC10A1, SLC17A7, SLC22A17, SLC27A1, SLC32A1, SLC38A7, SLC45A4, SLC5A4, SLC7A8, SLC7A9, SLCO1B1, SLCO1B3, SLK, SMARCA4, SMCR8, SMG7, SNAI2, SNCB, SNX10, SOAT1, SOCS2, SOX8, SPAG4, SPMAP2, SPPL3, SQSTM1, ST6GALNAC5, STMN2, STXBP2, TAB1, TAC1, TAF7, TCP1, TFAP2B, TGFB1, TGFBR3, TH, TIAM1, TIMP3, TMEM115, TNFRSF14, TNFRSF1A, TNFSF14, TNP2, TNRC18, TP63, TRAF4, TRAPPC6A, TRMT11, TUBD1, USH1C, USP28, VAX2, VCL, VTI1B, WDR81, XAB2, YOD1, ZC3H3, ZNF207, ZRANB3

Column: NIHMS1554664-supplement-Sup_DataSet_4.xlsx-GO_MS_FB-Unnamed_13
Genes (298): ABCA7, ABCC3, ACHE, ACP3, ACSL1, ADCY10, AGAP2, AKAP8L, AKR1B1, AKR1C4, ALDH3A2, ALDOA, ALOX5, ANO6, AP3M2, AREG, ASB4, ASTE1, ATP2B4, ATP6V0A1, ATP6V1H, ATP8B1, ATP9A, AXL, BAIAP2L1, BCL6, BCL9L, BRINP1, CACNA1G, CACNG3, CAMSAP3, CAMTA1, CANX, CAPZB, CCL1, CCR5, CCRL2, CCT7, CD40, CD44, CD84, CD9, CDC42, CDK4, CFAP100, CHIA, CHMP3, CIITA, CLASP1, CNOT1, CNR1, COBL, COG4, COG6, COL11A1, COQ10B, CRH, CS, CTDSP2, CTSH, CUL7, CXCR4, CYBA, CYP2U1, CYP4F12, DCAF6, DCN, DEFB127, DHX29, DMP1, DNAH3, DOC2A, DTNBP1, DYRK4, EIF4A2, ELK3, EPAS1, EPB41L3, ERCC1, ETS1, EVI5, EZR, FAP, FBL, FGB, FGF10, FGF9, FGFBP1, FGFR2, FGFR3, FLNC, FMO1, FOXC2, FOXF1, FYN, GATA3, GCKR, GCLM, GGT7, GLI3, GRHL2, GRIK2, GSTP1, HAGH, HCK, HDAC4, HES5, HEY2, HSD17B1, HSD17B14, HSP90AA1, HSP90AB1, HSPA5, HYDIN, ID2, IFIT3, IFNA21, IFNAR2, IGF1, IL12B, IL12RB1, IL1R1, IL4R, IL6, IL7R, INSIG1, ITCH, ITGA2B, ITGB3, KANSL3, KCNH2, KCNQ1, KDM1A, KDM5A, KLF4, KLHL21, KPNA6, KPTN, LOXL3, LRP6, LTBP4, MADD, MAPK1, MAPK3, MARK4, MAVS, MCCC1, ME1, MEF2C, MMP11, MPV17L2, MTAP, MUC16, MYH13, MYO15A, MYOC, MYOM1, NAF1, NAPB, NCKAP1, NCOR2, NDST1, NDST2, NECTIN2, NFKBIA, NGF, NLRC5, NOS2, NOTCH2, NOX4, NR1H2, NR1H3, NR1H4, NRP1, NRP2, NSFL1C, NUAK1, OR14K1, OS9, OSBPL7, OXT, P4HA1, P4HA2, PARP10, PARP14, PARP3, PCSK5, PDE8A, PDGFB, PDHX, PGLYRP1, PHPT1, PIAS1, PICALM, PIH1D1, PITPNM2, PKM, PKP2, PLA2G10, PLEK, PNPLA6, POFUT2, POLR2B, PPIE, PPP2R1A, PPP5C, PRF1, PRKAA1, PSEN1, PTGES3, PTPRS, PUF60, RAB11A, RAB22A, RAB27B, RAB34, RAB3A, RABGAP1, RAD18, RAD51, RAI14, RALA, RALB, RALBP1, RANBP3, RANBP9, RAPGEF4, RARA, RBPJ, RDX, RELA, REST, RFXANK, RHBDF1, RHOA, RIGI, RILPL2, RNASET2, RNF4, RRM2B, RUNX3, SAXO6, SEC24A, SEMA3C, SFRP1, SH3BP1, SHMT1, SKP1, SLC22A7, SLC2A9, SLC38A7, SLC66A1, SLC6A4, SLC7A5, SLC8A1, SLCO1B1, SMARCA4, SMARCD3, SNRPB, SNRPB2, SNX1, SNX27, SOCS1, SOCS2, SYNE2, SYTL3, TAB2, TAF2, TBPL1, TCOF1, TEAD2, THBS1, TICAM1, TMEM38A, TNFRSF1A, TNKS, TNRC18, TP53BP1, TRERF1, TRIP6, TRIT1, TRNT1, TRPM2, TSG101, TTF1, TTK, TYR, UBE2D4, UGGT1, UGGT2, WDR81, WIZ, WNK1, WNT7B, XYLT1, ZBTB17, ZMPSTE24, ZNF205

Column: NIHMS1554664-supplement-Sup_DataSet_4.xlsx-GO_MS_FB-Unnamed_14
Genes (295): AARS1, ABCG2, ACKR3, ACMSD, ACSS2, ACTB, ACTN1, ACTN4, ADAR, ADCY2, AGBL5, AIP, AKR1B1, AKR7A2, ALDH1L1, ALDH3B1, ANK3, ANLN, AOC3, AP1M1, AP3D1, APP, ARFGEF1, ARHGAP31, ARSA, ATF2, ATP11A, ATP1A2, ATP2A3, ATP2B4, ATP6V1H, B3GLCT, BAG2, BCL10, BMP4, BRCA1, BRDT, C1D, CA11, CAMK2B, CAMSAP3, CASP3, CASP8, CASR, CCDC124, CCDC88C, CCL26, CCN1, CCR2, CCR3, CCT8, CD4, CD44, CD79B, CDK4, CDK5R1, CFAP100, CIC, CLEC16A, CLK1, CLU, CNGB1, CNTLN, COG2, COQ6, CORO1A, CSF2RB, CTDP1, CTNS, CUL3, CX3CL1, CYBA, CYP24A1, CYP26A1, CYP2U1, CYP46A1, DCAF1, DCT, DNAAF19, DNAH3, DNAH9, DNM2, DOC2A, DPYSL3, DVL1, EFHC1, EFNB2, EIF2B1, ELF5, ELMO2, ENPEP, EPPIN, ERBB3, FGF10, FGF22, FGF6, FGF9, FLT1, FOXO1, FYN, GALNT8, GATA3, GFAP, GFI1, GLI1, GSK3B, GSTP1, HDAC3, HIPK2, HLTF, HS3ST4, HSD11B1, HSD17B2, HSF2, HSP90AA1, HSP90AB1, ICAM1, ID2, IFI16, IFIT2, IFNA5, IL12B, IL13, IL6, INPP5K, ITGB1BP1, JPH2, KCNH2, KCTD9, KDM2B, KDM5A, KIFAP3, KLF4, KLHL21, KLK4, KPNA6, LAMB1, LAMC2, LAT2, LDLR, LOXL1, LPIN3, LYZ, MADD, MAEA, MAP2K3, MAP4K3, MAPK1, MAPK3, MAT2B, MAVS, MED17, MERTK, METTL16, MKNK2, MMP9, MSR1, MT3, MTFR1, MYLIP, MYLK2, NAPA, NAT10, NDUFB4, NEDD4L, NGF, NMU, NOP58, NR1H3, NR1H4, NR2E1, NRP1, NRXN3, NSF, OR8J3, P2RY13, PAFAH1B1, PALD1, PARP10, PARP14, PAX2, PAX6, PDE2A, PDE6C, PDE7B, PDRG1, PERP, PF4V1, PHGDH, PIK3C2A, PIK3CG, PKN2, PLK5, PLOD1, POLD1, POLQ, POLR1A, POLR2B, PPP2CA, PPT1, PRKAA1, PRKACA, PRKCQ, PRKCZ, PRM1, PRRT2, PRXL2B, PSEN1, PSME2, PTBP1, PTH, PTK6, PTPN1, QPRT, RAB10, RAB13, RAB34, RAB3A, RAC2, RAD1, RAD18, RALA, RANBP3, RAX, RBM22, RECQL5, RILP, RIMS1, ROCK1, RPE65, RPS6KB1, RSAD2, RUFY3, SCARB1, SDK2, SEC61A1, SELENOK, SHMT1, SIPA1, SIRT1, SLC12A2, SLC1A5, SLC22A7, SLC27A5, SLC2A1, SLC7A5, SLC9A3, SLC9A5, SLCO1B3, SLCO2B1, SLIT2, SMARCA4, SNX33, SOCS1, SPACA3, SSH1, ST6GAL2, STUB1, SUCNR1, SUN2, SYNJ1, TACR1, TAF2, TARBP1, TBC1D20, TBPL1, TBX5, TBXA2R, TDP1, TEP1, TF, TGFBR3, THBS1, TNFRSF10A, TNFRSF12A, TP63, TP73, TPM3, TPX2, TRIO, TRIOBP, TRPV4, TSG101, TYROBP, UBXN2A, USH2A, USP28, VCL, VPS4B, WDR1, WIPI1, WNT7B, WRAP53, XPO1, YOD1

Column: NIHMS1554664-supplement-Sup_DataSet_4.xlsx-GO_MS_FB-Unnamed_15
Genes (282): ABCC2, ACKR1, ACOX1, AIP, AKAP13, ALKBH5, ALX4, AOC3, AP2S1, AP5M1, APOB, APOE, ARL1, ARL6, ATP6V0D1, AVP, AXL, BAIAP2L1, BFAR, CACNA1G, CACNB1, CADPS2, CAMK2A, CAPZB, CASP3, CCKBR, CCL2, CCN5, CCNT1, CCT3, CCT8, CD4, CD44, CD74, CD9, CDC42, CDC5L, CDH1, CDIPT, CDK13, CDK5RAP3, CFAP73, CHMP2A, CHMP4B, CLASP1, CLEC4M, CLK1, CLU, CNOT4, CNR1, COASY, COG3, COPE, COQ8B, CPEB4, CRH, CSK, CST3, CSTB, CTDP1, CTNS, CYP27B1, CYP3A43, DCHS1, DGAT2, DLAT, DNAAF19, DNMT3B, DRD4, DSP, DUOX1, DUSP1, DYNLL1, ELN, ELP4, EPAS1, EPB41L5, ERBB3, ERCC8, ESPNL, ESYT2, ETFBKMT, ETS1, EZR, FAM20C, FBXW5, FCN2, FGB, FGF22, FGFR1, FGFR4, FLT1, FMO4, FOLH1, FOXF1, FUT4, FYN, FZD7, GDI2, GID8, GORAB, GPC1, GPR55, GRIN2B, GSK3B, GSTP1, HCN2, HDAC4, HEYL, HGF, HIF1A, HIF1AN, HOMER1, HOXA7, HOXD13, HRG, HS6ST3, HSD17B14, HSD17B3, HSPD1, HYAL2, HYOU1, ID3, IFNA16, IFNA8, IGF1, IL17A, IL21R, IL6, ITGB1, ITGB3, JADE1, JPH3, KARS1, KCNMB1, KCNQ1, KDM2B, KDM4A, KDM5A, KIF13A, KIF3B, KLF4, KPTN, LIMCH1, LNPEP, LPIN1, LTBR, LTK, LYG1, MACF1, MAP4K5, MAPK1, MAPK3, ME1, MGST1, MGST2, MIOS, MKS1, MSH4, MT3, MYLIP, MYLK2, MYO3B, MYRF, NAT10, NECTIN2, NEDD4L, NFATC3, NOD1, NOS2, NOX4, NPEPPS, NR1H2, NR1H3, NR1H4, NRP1, NSF, NTHL1, NTN1, NUDC, NUP160, OR5I1, ORMDL3, PAFAH1B1, PAX7, PDE10A, PDE2A, PDE4D, PDGFB, PIAS2, PICALM, PITPNM2, PKP2, PLA2G10, PLCG1, PNKP, POLD1, POLR2B, PPIE, PPP2CA, PPP2R3C, PRKCQ, PRKCZ, PRR5L, PRXL2B, PSMC4, PSMD3, PTGS2, PTK2B, PTK6, PTPN1, PVR, PYHIN1, RAB5C, RAB7A, RAD51, RDX, RILP, RIPK2, RNF4, ROCK1, RTN4RL2, RUNX3, SDCCAG8, SDHA, SELE, SELENOK, SFTPD, SGTA, SH3BP1, SH3GLB1, SHMT1, SIAH3, SIPA1, SLC10A2, SLC12A2, SLC1A1, SLC1A3, SLC1A5, SLC26A7, SLC5A2, SLC9A3, SLCO1A2, SLCO2B1, SLCO5A1, SMARCE1, SMCR8, SMPD3, SNAP23, SPHK2, SQSTM1, SRI, STUB1, STXBP2, SYNJ1, SYT11, SYT4, SYTL3, TAF12, TBPL1, TCF21, TESK2, TGFB1, TIPIN, TMSB10, TNFRSF6B, TP63, TRIM44, TRIM6, TRMU, TSC1, TYMP, TYRO3, UGT3A2, USH1C, WDR43, WDR81, WIPI1, WNT5A, WRAP53, YTHDF3, ZC3HAV1

Column: NIHMS1554664-supplement-Sup_DataSet_4.xlsx-GO_MS_FB-Unnamed_16
Genes (273): ABCC9, ACACB, ACOD1, ACOX1, ACR, ACSL1, AGAP2, ALDH1A1, ALDOA, ALKBH1, ANLN, ANPEP, ANXA1, AOC2, AP1M1, AP2S1, AP3B2, APOC1, AQR, ARFGEF1, ARHGEF5, ATP2B4, ATP6V0A2, ATP6V0D1, ATXN3, AXL, B4GALNT2, BAX, BAZ2A, BCL10, BLNK, BMAL2, CACNA2D2, CAD, CALCOCO1, CASP3, CAV1, CCDC88B, CCL26, CCN5, CCNT2, CCR5, CCRL2, CCT2, CCT3, CD6, CDC37, CDC5L, CDC7, CDHR2, CEP76, CFAP53, CHERP, CHSY1, CLK1, CNOT12, COQ3, CPA1, CRH, CRNKL1, CTNNA1, CTNNA2, CTSD, CTTNBP2, CUL3, CUL5, CYBA, CYP46A1, CYP4F12, DLD, DLG1, DLG4, DMPK, DNAJB11, DSP, DUOX2, DUSP4, EEA1, EFHC1, EIF2AK4, EIF2S1, ELOVL1, ELP1, EPS15, ERBB3, ETS2, EZR, FCGR2B, FGB, FGF23, FGF4, FGF9, FGFR1, FIBP, FOLR1, FOXF1, FPGT, FRYL, FTCD, GAB2, GCG, GGT5, GOSR2, GPC1, GPR65, GREM1, GRM6, GSK3A, GTF2H5, GTSE1, HDAC9, HIF1A, HRH2, HSD17B12, HSPA2, ICAM1, ID2, IFNK, IFT80, IGSF21, IL10RA, IL17F, IL23A, IL6, IL7, IQGAP2, ITGB3, KARS1, KAT6A, KCNAB2, KCNMB1, KCNQ1, KLF4, LAT2, LEF1, LIF, LILRA1, LRP1, LYPLA1, LYZL2, MAPK1, MAPK3, MARK2, MBTD1, MCM6, ME2, MED24, MEF2A, MEFV, MEN1, MKS1, MMP25, MPV17L2, MRC2, MTPAP, NAF1, NAPA, NCAPH2, NCF2, NCOA1, NCOA3, NECTIN2, NFATC2, NHERF1, NISCH, NOSIP, NOX4, NR1H3, NUB1, NUTF2, ODAD3, OR2C1, OS9, OVOL2, OXT, P2RX1, P4HA2, PARP11, PAX6, PERP, PGM5, PHLPP2, PI3, PI4K2B, PICK1, PKIA, PKN2, PLEK, PLK4, PLPP1, POLQ, POLR1A, POSTN, PPARG, PPP1R12A, PRKAA1, PRKAR1A, PRKCH, PRLR, PRRT2, PSEN1, PSMC4, PTK2B, PTPN1, PTPN23, PYGL, RAB1A, RAB3A, RAB5B, RAD18, RAD51, RANBP3, RARA, RDX, RELA, RHOA, RILP, RNF14, RNF19A, RSBN1, SCARB1, SCIN, SIRT1, SLC18A1, SLC1A1, SLC25A3, SLC2A5, SLC38A1, SLC44A1, SLC46A1, SLC52A1, SLC9A3, SLCO1B1, SLCO1C1, SLCO5A1, SMG6, SNCAIP, SNCB, SNRPA1, SOAT1, SOX1, SQLE, STON1-GTF2A1L, SULF1, SUN2, TACR1, TAF2, TBX1, TBX20, TBX5, TF, TGFB1, TGFBR3, TNP2, TPCN2, TPR, TRIM6, TRMT11, TXK, UBR5, UNC13D, VCL, VPS51, VPS9D1, WAC, WASF3, WDR81, WNT1, WRAP53, XBP1, XCL1, ZNF76, ZNHIT6

Column: NIHMS1554664-supplement-Sup_DataSet_4.xlsx-GO_MS_FB-Unnamed_17
Genes (266): ABCC9, ACTB, ACTN2, ADCY10, ADNP, AFF4, AGO2, AIMP2, AKAP1, AKR1B1, AKR1C3, AP2S1, AP3M2, APOE, APP, ATP12A, ATP2B1, ATP8B1, AURKA, AXIN1, BBS10, BLOC1S6, BRCA1, BRPF3, BUD31, C1QBP, CALCA, CAMSAP3, CASP3, CASR, CAV1, CAV2, CBL, CCDC183, CCR2, CD44, CD84, CD9, CDC42, CDH1, CDK5R1, CELSR1, CFAP54, CHMP2A, COASY, COG5, COQ10A, CORO1C, CP, CPAP, CPLX3, CPQ, CPSF1, CREB3L1, CROCC, CSTB, CTSC, CTTN, CYBA, CYP1A1, CYP27B1, CYP4F12, CYTH1, DERL2, DGAT2, DMRT1, DNM2, DOC2A, DVL1, DYNLT1, EARS2, EP300, EPS15, ERBB3, ESPNL, EZR, FGF10, FGF4, FGF9, FGFR1, FGFR2, FH, FKBP1A, FOXO1, FYN, GAB1, GAB2, GALNT5, GCG, GCK, GGA1, GLI3, GOSR1, GPR183, GRHL2, GRHL3, GTF3C4, HDAC11, HDAC7, HDAC9, HELLS, HES5, HEY1, HNF4A, HNRNPU, HOXB13, HSD11B2, HSP90AA1, HSP90AB1, HYAL2, IARS2, ID1, ID2, IL12B, IL18, IL7, ILK, INPP4A, IRF5, ITGB3, KCNAB2, KDM4C, KITLG, KLF4, KLHL20, KLHL22, LCP1, LCP2, LHB, LIMA1, LMNB1, LOXL2, LPL, LRP2, LRP5, MACF1, MAP3K1, MAPK1, MAPK3, MAPK8IP2, MAPKAPK3, MCM6, MCOLN3, ME1, MEF2A, MMP8, MNAT1, MSMO1, MTHFD1, MYOM2, NAPB, NAPSA, NBN, NECTIN4, NEK9, NHERF1, NOS1, NRP1, NTN1, NUB1, OAS1, OR5AU1, PAFAH1B1, PALMD, PARP10, PARP11, PARP14, PDCL, PEAR1, PGC, PHGDH, PHLDB1, PITX2, PKD1, PKN2, PLA2G3, PLCG1, PLOD1, PLRG1, PML, POLD1, PPP2CA, PPP3CC, PRIMA1, PRLR, PRR5L, PTK2B, PTPN22, PYGB, RAB11A, RAB31, RAB35, RAB39A, RAB3A, RAC2, RAD18, RAPGEF2, RASA3, RASIP1, RET, RHOA, RIGI, RILPL1, RNF14, RUVBL1, SEC31A, SELENOK, SEMG1, SERINC1, SGK1, SKAP1, SLC10A1, SLC17A6, SLC1A3, SLC22A14, SLC25A3, SLC2A12, SLC30A9, SLC38A1, SLC66A1, SLCO1C1, SLCO2B1, SMARCB1, SMARCD3, SNCA, SNPH, SOCS1, SPACA7, SPI1, SPIDR, SRD5A1, SRI, ST3GAL5, STON1-GTF2A1L, STRAP, SYNE2, SYVN1, TAOK2, TBX6, TCF3, TCOF1, TEAD3, TGFB1, THBS1, THBS3, TIGAR, TJP1, TLR4, TNFRSF1A, TOE1, TOP2B, TRERF1, TSC1, TSPAN32, TSPAN9, UBE2K, UBE2S, UBE3C, UBR5, USH1C, USP2, VAX1, VPS35, VRK2, XPNPEP1, ZNF365

Column: NIHMS1554664-supplement-Sup_DataSet_4.xlsx-GO_MS_FB-Unnamed_18
Genes (257): ABCA2, ABCA7, ABCC9, ACO2, ACVR1, ACVRL1, ADCY3, ADGRF5, ADH5, ADH7, AKAP13, ALX4, ANPEP, AP1B1, APOE, AQP9, ATP12A, ATP1B3, ATP2B1, ATP6V0A2, ATP6V0D1, ATP8B1, AUTS2, BCAR1, BCL10, BCL9L, BID, BIN1, BTG2, CACNG4, CALCRL, CAPN1, CARD18, CAV1, CCNK, CCT2, CD4, CDC42, CDH13, CHGA, CNOT3, CNR1, COG7, COL16A1, COPZ1, CRH, CTDNEP1, CXCR4, CXCR6, CYP1A2, CYP2E1, DHRS9, DKKL1, DMC1, DNM2, DOP1A, DRD4, DUS2, DYNC1H1, EFTUD2, ELOVL1, ELP3, ENDOU, EP300, EPPIN, ERRFI1, EXOSC10, EXOSC7, EZR, FBLIM1, FGF20, FGFR1, FOXF1, FOXP1, GALNT2, GFRA2, GLB1, GOLGA5, GOPC, GPC1, GSK3B, GSS, GZMA, HDAC9, HLTF, HMMR, HNRNPU, HSP90AA1, HYAL2, IAPP, IDH3B, IFIH1, IFNA21, IL18R1, IL1R2, INTS13, ITGB1, ITGB3, JCHAIN, KARS1, KCNA1, KDM3A, KDM4C, KIF13A, KIF1C, KIF9, KRT8, LHX3, LHX6, LIMCH1, LOXL4, LRP2, LSM11, LYZL4, MACROH2A2, MAPK1, MAPK3, MAPK9, MEN1, MGRN1, MMP19, MUS81, MYO16, MYO1G, NAPB, NCOA3, NDE1, NDUFA9, NGF, NHERF1, NOP58, NOS1, NOS3, NOX4, NTHL1, NUAK1, NUP155, ODAD3, OGFOD1, OPRL1, OR9K2, PALM, PARP9, PCDHB4, PDCL3, PDGFB, PDLIM4, PHKB, PHOSPHO1, PIAS1, PIAS2, PICALM, PIK3C2A, PIK3C3, PIK3CB, PKD2, PLAUR, PLCH2, POLR1A, POLR2E, POPDC1, PPARGC1A, PPIB, PPP2R1A, PPP3CB, PPT1, PRKACB, PRKCH, PRKCZ, PRPF19, PSEN1, PSMC4, PSMC5, PTGDS, PTK2B, PTPN1, RAB27A, RAB39A, RAC1, RAD51C, RALGDS, RANBP9, RBBP6, RDX, RECK, RHOA, RNF14, RNF216, RNF4, ROCK1, RPAP2, RPS6KB1, RUVBL2, RXRG, SCN1B, SDR42E1, SEC24B, SELENOK, SERINC1, SERPINE2, SESN3, SFRP1, SHH, SHMT1, SLC1A4, SLC22A14, SLC22A8, SLC25A24, SLC2A13, SLC46A1, SLC7A8, SLC9A1, SLCO1C1, SLK, SMURF2, SNX5, SOD3, SOS1, SPICE1, SQSTM1, ST3GAL5, STARD7, STOML1, SUN2, TAF7, TAOK2, TBXA2R, TBXAS1, TCP1, TDP1, TEAD2, TFRC, TGFB1, THOC1, TMEM141, TNIP3, TP73, TPCN1, TPR, TRMT1, TRNT1, TUBB4A, UFL1, UGGT2, ULK3, UNC13D, USP28, VAMP3, VAMP4, VCL, WNT5A, XPNPEP1, XPR1, YWHAE, ZBTB7B, ZCCHC8, ZNF207

Column: NIHMS1554664-supplement-Sup_DataSet_4.xlsx-GO_MS_FB-Unnamed_19
Genes (246): ABCB1, ABCC3, ADD1, ADRA1A, AGAP2, AIM2, AKAP13, AKR1B10, AKR1C1, AMN, AP4B1, AP4S1, ATP12A, ATP6V0A2, BCAR1, BCAS3, BCL10, BIRC2, BIRC5, BRCA1, BRD1, CAD, CALCA, CAPG, CASR, CCDC183, CCNT2, CD2, CDC37, CDC42, CELF3, CEP295, CKM, CLASP1, CNGB1, COCH, COPA, COQ9, CPD, CRABP2, CYP39A1, DDX5, DHX29, DLG1, DNAJC28, DYNLL2, EGFL7, EHD3, ELOF1, EPS15, ESR1, EXT2, FAS, FBXL2, FECH, FGF20, FGF4, FGFR2, FGFR3, FN1, FNIP2, FOXF1, FRS2, FYN, GAL, GALM, GFI1, GK2, GLI3, GLRX3, GLUD1, GOLGA4, GPAT2, GPR12, GRIP1, GRM6, HACD3, HAS3, HDAC7, HEBP2, HIF1A, HIP1R, HORMAD1, HSP90AB1, IAPP, ID4, IFNA6, IFNB1, IFRD1, IGF1, IL1R1, IL7, ITGA4, ITGB1, ITGB3, KANSL2, KCNN3, KDM2B, KDM5B, KIF1A, KRT19, LEP, LOX, LRP2, MAPK1, MCM6, MED13, MED17, MEF2C, MEGF10, METTL2A, MIA2, MICAL1, MTREX, MYH1, MYH7, NBN, NCAPD2, NCOA1, NDE1, NEK9, NFKBIZ, NGFR, NLRC5, NPC1, NPY1R, NR1H2, NR1H3, NR2E1, NR3C1, NTN1, NTSR1, OGDH, OLFM2, OR8B12, OVOL1, P2RY1, P3H2, PAEP, PANX1, PASK, PCBP4, PCDHGA2, PDE10A, PDSS1, PEPD, PER3, PGLYRP3, PHPT1, PIK3CA, PINK1, PITX2, PLA2G10, PLEC, PLEKHO2, POLB, POLR2F, PPARGC1A, PPM1B, PPP1R15A, PPP1R9B, PPP2R1A, PPP2R5B, PRDM1, PRKACA, PRPF19, PRXL2B, PTCD1, PTGES3, PTPN1, RAB10, RAB38, RAC1, RAC2, RAMP3, RAP1B, RBPJ, RBPMS2, REXO2, RGMB, RHOA, RNF40, RPS6KB1, RYR1, SGF29, SH3GL2, SHH, SIX4, SLC10A4, SLC15A1, SLC1A4, SLC22A8, SLC22A9, SLC36A1, SLC46A1, SLC5A10, SLC6A4, SMG5, SNCA, SNCB, SNX6, SOAT1, SOD1, SP100, SP140, SPINT1, SREBF1, SSH2, ST6GALNAC5, STMN2, SYNE2, SYT1, SYT4, TAB1, TAF2, TCF15, TDP2, TFRC, TGFB1, THOC1, THOC3, THY1, TNFRSF10B, TOB1, TP53BP1, TP73, TRPM3, TSC1, TSG101, TTYH1, TYROBP, UBR5, UCP1, UFL1, UNC13D, USP2, VIM, VRK2, WDR5, WDR81, WNT5A, WNT9A, XCL1, ZMIZ1, ZMYND8, ZNF207

Column: NIHMS1554664-supplement-Sup_DataSet_4.xlsx-GO_MS_FB-Unnamed_20
Genes (239): AARS1, ACER3, ACKR3, ACP3, ACSS1, ADAM15, ADH4, AFAP1L2, AKAP12, AKR1B10, AKR1C2, AKR1C3, ALDOA, AMER2, ANKRD13A, ANLN, ANO6, AP2S1, AP3B1, AP5M1, APBA2, APOA2, ARFGEF1, ARFRP1, ARHGDIB, ATG5, ATP1B3, ATP2A3, AUTS2, B4GALT4, B9D1, BCL10, CACNA1S, CACNG5, CASP3, CBL, CCDC88C, CCNK, CD28, CD44, CDC42, CDC42SE2, CDH1, CEP120, CETP, CHD8, CLTCL1, CNOT4, CNTN2, COBL, COG8, COL1A1, COPB1, CORO1A, CPE, CTDSP2, CTNNA1, CTSL, CYBA, CYP1A1, CYP27B1, CYP3A4, DGKG, DHCR24, DHRS3, DLG5, DLX5, DNAJB6, DNMT3B, DSP, DTX3L, DYRK1A, EHD3, EIF2B3, ELP3, EP300, EPAS1, EPHA2, ERCC2, EREG, ERRFI1, EXD2, EXOSC5, FAT1, FBXO43, FGF10, FGF9, FGFR1, FOXC2, FOXP1, FRMD4B, FUS, GABARAP, GATA3, GGA2, GLI3, GOLGA7, GPR55, GSK3B, GYS1, HCK, HDAC3, HDAC4, HPF1, HSP90AA1, HYAL2, ICAM1, ID4, IDH3B, IFNA8, IFNAR1, IFNE, IGSF21, IKZF3, IL13, IL1B, IL36R, ILK, IQGAP2, ISG20, ITGB1, JMJD6, JPH4, KARS1, KDM3B, KIFAP3, KLF2, KRT5, LIMD1, LOXL3, LRCH4, MACROH2A2, MAP2K3, MAPK1, MAPK14, MCAM, MCM4, MRGBP, MT3, MTMR2, NCKAP1, NDUFB2, NEDD4L, NFASC, NFATC2, NFATC3, NLGN1, NR5A2, NRP1, NRP2, NRXN2, NUFIP1, OBP2B, OXTR, P3H2, PAK1, PCSK5, PDE4D, PFKP, PGLYRP2, PIAS1, PIK3CG, PINX1, PLEC, PLEK, PLOD3, POLB, POLR2B, PPA2, PPARGC1A, PPP1R12A, PRKAA1, PSEN1, PTPRN, PVR, RAC2, RAPGEF2, RASGRP4, RFC5, RGS2, RNF14, RNF4, RNF8, ROBO1, ROCK1, RPRD1B, RTN4, RUVBL2, RYR3, SCARB1, SCIN, SCUBE3, SEMG1, SEPSECS, SH3BP2, SH3BP5, SIRT1, SLC10A6, SLC15A1, SLC1A3, SLC22A11, SLC22A9, SLC26A7, SLC2A1, SLC32A1, SLC37A4, SLC44A1, SLC4A11, SLC5A11, SLC7A10, SLC9A1, SLCO1B3, SNRPA1, SOX11, STK10, STX6, SYF2, SYT7, SYTL3, TADA1, TARDBP, TCF4, TGFB1, TMED10, TMEM141, TNFRSF14, TNFRSF1B, TNPO3, TPM1, TRPM5, TUBE1, TWIST1, UBE2W, UGDH, UQCRQ, VCAM1, VDR, VWA8, WWTR1

Column: NIHMS1554664-supplement-Sup_DataSet_4.xlsx-GO_MS_FB-Unnamed_21
Genes (243): ABAT, ABCA7, ABCD3, ACAA1, ACHE, ADAM17, ADAMTSL2, ADCY2, ADH4, ADRA1B, AKR1C2, AKR1C4, AKT2, ALKBH1, ALKBH5, AP3B2, APOB, ARG1, ARHGAP25, ARHGAP31, ATAD5, ATP1A2, BLOC1S1, CA1, CACNG4, CAMK2B, CAMK2G, CAMSAP3, CAMTA2, CASP8, CAV1, CBL, CBR3, CBX5, CC2D2A, CCL2, CCR5, CD2, CD52, CD63, CDC14B, CDH17, CDK5R1, CDKL3, CELF2, CFAP206, CHAT, CHGA, CHMP2A, CIT, CLCA1, CNR1, COG4, COG6, CORO1A, COX6A1, CPZ, CRH, CRKL, CSF2RB, CSF3R, CTDP1, CTNNB1, CUL3, CUTC, CYP7B1, DAOA, DCBLD1, DDX17, DERL2, DHX40, DLD, DLG5, DNAH5, DNMT3B, DOCK3, DPYSL3, E2F1, EHD3, ENG, EPHX2, EPN2, ERCC2, EVI5, EZR, F11R, FCER1G, FGF22, FOXP1, FSHB, FURIN, FZD4, GALC, GALNT16, GALNT3, GALNT8, GHRL, GJB2, GLDC, GLI1, GPR35, GRPEL1, GSX1, HCK, HCN2, HES5, HSD17B11, ICAM3, IFNA10, IFNAR2, IGSF9, IL1B, IL33R, ITGB3, ITLN1, KAT6B, KCNJ2, KCNJ8, KDM4B, KLF2, LCP1, LEPR, LGALS3, LHX6, LILRA4, LIMA1, MAPK3, MAVS, MCM3, MED17, MMP20, MNT, MT3, MYO1D, N4BP2, NDRG4, NEDD4, NFE2L2, NOP53, NPM1, NPR2, NR2E1, NRP1, NRP2, OR8I2, P2RX7, P4HA2, PCYT1A, PFN2, PGLYRP4, PHLDB2, PHPT1, PIGT, PIK3R2, PKM, PKN2, PLEK, POLR2C, POLR2E, POU4F3, PPARD, PRKAR2A, PRKCQ, PRPF8, PRRT2, PSEN1, PTF1A, PTPN12, PTPRC, QKI, RFLNB, RGS4, RILPL2, RIT2, RNF125, RNF19A, ROBO2, RTF1, RXFP2, S100B, SDF4, SEC24C, SERINC3, SKI, SLC10A2, SLC22A11, SLC22A13, SLC25A15, SLC27A5, SLC2A6, SLC30A9, SLC4A11, SLC51A, SLC8B1, SLC9A1, SLIT2, SMARCB1, SMCR8, SMO, SNRPD2, SNX1, SPEN, SPINT2, SRI, STAM2, STAT3, STMN4, STON1-GTF2A1L, STRADB, SUPT20H, SYNE4, SYNM, SYPL2, TACC3, TAF6, TAL1, TAOK2, TBX21, TCF15, THG1L, THY1, TMEM38A, TMEM38B, TNFSF14, TP63, TRIO, TRIOBP, TRNT1, TSC1, TWIST1, UBAC2, UBE2B, UBE2R2, UFL1, USP36, VDR, VPS25, WDR62, WIPI1, YWHAE, ZC3H11A, ZC3H12A, ZPR1

Column: NIHMS1554664-supplement-Sup_DataSet_4.xlsx-GO_MS_FB-Unnamed_22
Genes (234): ABHD2, ADAR, ADORA1, AHNAK, AJAP1, AKR1B1, AKR1C4, ANK3, ANPEP, APBB1, APOB, APP, ARHGAP12, ARHGEF18, ASXL1, ATP5F1D, ATP7B, ATXN1, BAX, BCL6, BIN3, BMP4, C6, CALR, CAPN1, CAV3, CBFA2T3, CBL, CBLC, CC2D2A, CCN1, CCRL2, CD81, CDC42, CDK5R1, CEACAM1, CEACAM16, CEACAM6, CEP70, CETP, CGAS, CHD4, CHRNA7, CLCA1, CNGB1, COLGALT1, CORO1A, CPS1, CREB3L1, CRYAB, CXCR5, CYFIP2, CYP2W1, CYP4A22, DDO, DDX55, DGAT2, DHX9, DLG1, DMC1, DNM1L, DYNC1I2, EEA1, EGF, EP300, EPS15, ERCC2, ERRFI1, FBXL2, FCER1G, FCRL3, FDXR, FGF4, FGF9, FKBP1B, FOXB1, FOXO3, GABRA2, GATA2, GDI2, GGA2, GLI2, GPR55, GRIN3B, GTF2B, HDAC4, HES5, HEXIM1, HIPK2, HMGCL, HSP90AB1, ID3, IFNA2, IKBKB, INSIG1, IPO5, IRF3, ITGAM, ITGB2, ITGB3, ITLN1, ITPR2, JPH1, KANK1, KAT5, KAT8, KCNN2, KDM2B, KDM3A, KDM6B, KIF13A, LALBA, LCP1, LMCD1, LMO3, LPAR1, LRFN3, LRP2, LRP5, LTBP1, LTBP4, MAPK14, MAPK3, MAPT, MBOAT7, METAP2, MMP27, MYLK, NANP, NAPG, NEO1, NEURL1, NOP14, NOS1, NPPC, NR2E1, NUP62, OR8U1, PAFAH1B1, PARD3, PARK7, PDE7B, PEDS1-UBE2V1, PGAM1, PHGDH, PIAS1, PIK3CG, PIK3R1, PITPNM2, PLAT, PMPCB, POGLUT1, POLD3, POLR2E, POLR2F, PPM1F, PPM1J, PRLR, PRORP, PRR5L, PTCD2, PTGS1, PTPRU, RAD51B, RAD51C, RAI14, RALY, RARG, RASGRP1, RASGRP2, RBL2, RDX, RIMS1, RIOK2, RNF10, RNF13, RUFY3, SBNO2, SCARB1, SCUBE1, SEMA4D, SFTPD, SH3BP1, SIGLEC7, SLAMF1, SLC11A1, SLC22A13, SLC24A1, SLC26A4, SLC36A1, SLC38A2, SLC38A7, SLC51B, SLC60A2, SLC8A3, SLCO1B1, SLCO4C1, SMARCE1, SMCR8, SMPD3, SNRPB, SNX4, SOX10, SPI1, SPPL3, STC2, SYNE2, TARS1, TCF3, TEK, TESC, TESK2, TFRC, TGFB1, THOC3, TIGAR, TLE4, TNFAIP3, TNFSF4, TRAF2, TRIM28, TRIOBP, UCN, USP10, USP13, USP33, VAPB, VCL, VPS18, VPS4A, VRK1, WARS2, WWTR1, ZMPSTE24
